Paper: PMC4987691
Gene lists read by software from the paper's tables and supplementary files (Rummagene). Names were converted to human gene symbols, whatever the organism studied; row order is not kept.

Column: srep31727.nxml--Protein_name
Caption: were used in the analysis while adjusting for both corticosteroid use and treatment duration (**Table 2**)  Corticosteroid pharmacodynamic biomarkers defined by longitudinal analysis of serum samples from corticosteroid naïve and corticosteroid treated DMD and IBD childrenCS coefficientDecreased by GCMMP12IGFBP2IL22RA2LTa1/b2CCL22ANGPT2ITGa1/b1FCER2FGGLY9Increased by GCMMP3LEPAGTINSGHBPAFMPROC
Genes (14): AFM, AGT, ANGPT2, CCL22, FCER2, FGG, IGFBP2, IL22RA2, INS, LEP, LY9, MMP12, MMP3, PROC
